Paper: PMC2880965 (part 1 of 2)
Source: Rummagene, which extracts columns of genes from supplementary tables. Genes are given as human symbols even where the study used another organism, and not in the table's order.

Column: 1741-7007-8-66-S1.xls-hsCancerFinalGeneTablePhylostra-Sanger_Cosmic
Caption: list of genes and datasets used in the analysis is listed in Additional File **1**  Additional file 1Table S1. The file lists all the human genes that were considered in this analysis and associates them with their respective phylostratum. It further contains the lists of genes from all four databases used and the assignments to categories  Click here for file
Genes (1593): ABHD2, ABL1, ABL2, ACO2, ACVR1, ACVR1B, ACVR1C, ACVR2A, ADA, ADAM10, ADAM12, ADAM15, ADAM18, ADAM19, ADAM2, ADAM20, ADAM22, ADAM28, ADAM29, ADAM30, ADAM32, ADAM33, ADAM7, ADAMTS1, ADAMTS10, ADAMTS12, ADAMTS13, ADAMTS15, ADAMTS16, ADAMTS18, ADAMTS19, ADAMTS2, ADAMTS20, ADAMTS3, ADAMTS5, ADAMTS9, ADAMTSL1, ADAMTSL3, ADGRB3, ADGRG4, ADH1A, ADH6, ADH7, ADHFE1, ADK, ADRA2B, ADSS2, AFDN, AFF3, AGER, AGFG1, AGO1, AHI1, AHR, AK5, AKAP10, AKAP12, AKAP13, AKAP3, AKAP4, AKAP6, AKAP9, AKT3, ALDH1A1, ALDH1A3, ALDH2, ALDH3B2, ALDH7A1, ALDOA, ALDOB, ALK, ALKBH1, ALOX15, ALOXE3, ALPK1, ALPK2, ALPK3, ALS2, ANAPC13, ANAPC5, ANK1, ANKK1, ANKRD17, ANKRD44, ANO9, ANXA1, APAF1, APBB1IP, APC, APC2, ARAF, ARAP3, ARFGEF1, ARFGEF3, ARHGAP1, ARHGAP10, ARHGAP11A, ARHGAP23, ARHGAP32, ARHGAP33, ARHGAP6, ARHGAP9, ARHGEF11, ARHGEF19, ARHGEF25, ARHGEF4, ARHGEF7, ARID1A, ARID4A, ARID4B, ARMCX3, ARNT, ARSH, ASB11, ASB15, ASB3, ASB8, ATF7IP, ATL2, ATM, ATP11C, ATP1B4, ATR, ATXN3L, AURKB, AURKC, AVEN, AXIN2, AXL, BAAT, BABAM2, BACH2, BAX, BAZ1A, BCAR1, BCAR3, BCL11A, BCL11B, BCL2L13, BCL2L14, BCL6B, BCLAF3, BCOR, BCORL1, BCR, BDKRB2, BEND2, BICD2, BIN1, BIRC3, BIRC5, BIRC6, BLK, BMP2K, BMPR1A, BMPR1B, BMPR2, BMX, BNIP3, BRAF, BRCA1, BRCA2, BRD2, BRD3, BRDT, BRMS1L, BRSK1, BTG2, BTK, BUB1, BUB1B, CACNA1F, CAD, CALCR, CAMK1, CAMK1G, CAMK2A, CAMK2B, CAMK2G, CAMK4, CAMKK2, CAMKV, CAPN6, CARD10, CARD14, CARD6, CARD9, CASK, CASP10, CASP14, CASP3, CASP4, CASP5, CASP8, CASP9, CBLB, CBLL1, CBLL2, CCN5, CCNA1, CCNB3, CCND2, CCNF, CCNG2, CCNL1, CCNT1, CCR1, CCT2, CD40, CD40LG, CDC25A, CDC27, CDC42BPA, CDC42BPB, CDC42BPG, CDC45, CDC5L, CDC7, CDH1, CDK11B, CDK13, CDK14, CDK17, CDK19, CDK2, CDK3, CDK4, CDK5RAP1, CDK5RAP2, CDK6, CDK8, CDKL2, CDKL3, CDKL5, CDKN2A, CDX2, CEBPA, CENPC, CENPE, CERK, CERKL, CERT1, CFAP47, CFH, CFL2, CHD1, CHD1L, CHD5, CHD6, CHD8, CHD9, CHFR, CHN1, CHST12, CHUK, CILK1, CIT, CLCN4, CLCN5, CLIC2, CLSPN, CLTCL1, CNGA2, CNOT11, CNTN1, CNTN5, CNTRL, COG6, COL14A1, COL4A1, COL4A3, COL4A6, COPS2, COPS3, COPS7B, CORO1C, COTL1, COX4I1, CPN1, CR2, CREBBP, CRTC1, CSF1R, CSK, CSMD3, CSNK1A1, CSNK1D, CSNK1E, CSRNP1, CTNNA1, CTNNA2, CTNNA3, CTNNB1, CTNND1, CTNND2, CTSZ, CUL1, CUL3, CUL4A, CUL4B, CUL7, CXCR2, CXCR4, CXCR6, CYBB, CYCS, CYLC1, CYLD, CYP24A1, DAAM2, DAB2, DACT1, DAPK1, DAPK2, DAPK3, DAXX, DCAF12L1, DCLK3, DCLRE1A, DCN, DCX, DDB2, DDIT3, DDR1, DDR2, DDX1, DDX17, DDX18, DDX20, DDX21, DDX23, DDX24, DDX27, DDX28, DDX3X, DDX4, DDX42, DDX43, DDX5, DDX51, DDX54, DENND4A, DET1, DGKB, DGKD, DGKE, DGKG, DGKI, DGKK, DGKZ, DHX16, DHX30, DHX32, DHX35, DHX36, DHX57, DIAPH2, DICER1, DIPK2B, DISP3, DKK1, DKK2, DLC1, DLGAP1, DLL3, DMPK, DNAH8, DNAJA2, DNAJA3, DNAJA4, DNAJB11, DNAJC1, DNAJC14, DNAJC16, DNAJC5G, DNAJC6, DNMT1, DNMT3B, DOCK1, DOT1L, DSTYK, DUSP12, DUSP21, DUSP22, DUSP23, DYRK1B, DYRK2, DYRK3, DYRK4, E2F2, E2F3, E2F6, E2F7, ECM2, ECT2, EDA2R, EDIL3, EED, EEF1D, EEF2K, EGFR, EIF2AK1, EIF2AK2, EIF2AK4, EIF2S3, EIF4A2, ELP1, EME2, EMSY, ENC1, ENO1, ENPP2, EP300, EPAS1, EPHA1, EPHA10, EPHA2, EPHA3, EPHA4, EPHA5, EPHA6, EPHA7, EPHA8, EPHB1, EPHB2, EPHB3, EPHB4, EPHB6, EPS15, ERAS, ERBB2, ERBB3, ERBB4, ERBIN, ERCC3, ERCC6, ERF, ERN1, ERN2, ESPL1, ESRRG, ETS1, ETV1, ETV5, ETV7, EXO1, EXOC2, EXT1, EYA1, EZH2, F2RL2, F8, F9, FAF1, FAIM2, FANCA, FANCC, FANCD2, FANCF, FARP1, FAS, FASTK, FBH1, FBLN5, FBXL12, FBXL7, FBXO21, FBXO24, FBXO25, FBXO31, FBXO32, FBXO34, FBXO38, FBXO40, FBXO43, FBXO45, FBXO6, FBXO8, FBXW2, FBXW4, FBXW7, FER, FGD1, FGD2, FGF19, FGF23, FGF3, FGFR1, FGFR2, FGFR4, FGR, FH, FIP1L1, FLCN, FLI1, FLT1, FLT3, FLT4, FMNL3, FMO4, FOLR2, FOXA2, FOXA3, FOXJ2, FOXL2, FOXM1, FOXN1, FOXN4, FOXP1, FOXP2, FOXR2, FRK, FRMPD3, FRMPD4, FUBP1, FUS, FYN, FZD6, FZD7, FZR1, G2E3, GAB1, GAB2, GAK, GALNT5, GAS2L2, GATA1, GATA2, GCK, GDA, GDF10, GDF11, GDF3, GEMIN4, GEMIN5, GHR, GLI1, GLI3, GLP1R, GLRA2, GMPS, GNA11, GNAQ, GNAZ, GNB4, GNB5, GNG11, GOLGA5, GPC3, GPLD1, GPR101, GPR173, GPR174, GPR50, GPRASP1, GRB10, GRIA4, GRIN2A, GRIN2B, GRIN2C, GRIPAP1, GRK2, GRK3, GRK4, GRK5, GRK6, GRK7, GSE1, GSPT1, GUCY2C, GUCY2D, GUCY2F, H2BC1, H4C9, HACD1, HACE1, HCK, HDAC2, HDAC4, HDAC9, HDGF, HECTD2, HECW1, HECW2, HEPH, HERC1, HERC2, HERC4, HERC5, HERC6, HES1, HES6, HEY1, HIF1A, HIPK1, HIPK2, HIPK3, HK2, HMGN5, HNF4A, HRAS, HSPA13, HSPA14, HSPA1L, HSPA2, HSPA4, HSPA4L, HSPA6, HSPA8, HSPB2, HSPB8, HSPBAP1, HTATSF1, HUS1, HUWE1, ICAM3, ICAM4, ICE2, IDH2, IER2, IGBP1, IGF1R, IGSF1, IKBKB, IL13RA2, IL16, IL1RAPL1, IL1RAPL2, IL4R, IL6R, IMPA1, IMPA2, IMPDH1, IMPDH2, INCENP, INPP1, INPP4A, INPP4B, INPP5B, INPP5E, INPP5J, INPPL1, INSM2, INSR, INSRR, INTS2, IPO11, IPO4, IPO7, IPO8, IRAK1, IRAK2, IRAK3, IRS2, IRS4, IRX2, ITGA1, ITGA10, ITGA11, ITGA2, ITGA2B, ITGA4, ITGA6, ITGA7, ITGA8, ITGA9, ITGAD, ITGAV, ITGB2, ITGB4, ITGB5, ITGB6, ITGB7, ITGB8, ITIH6, ITK, ITM2A, ITPR1, ITPR2, ITPR3, ITSN2, JAG1, JAK1, JAK2, JARID2, KAT7, KCNA5, KCNK17, KCNV1, KDM1A, KDM2A, KDM3B, KDM4B, KDM5B, KDR, KHDRBS2, KHSRP, KIT, KLF3, KLF4, KLHL10, KLHL4, KLK10, KLK14, KLK15, KLK2, KLK3, KMT2A, KMT2C, KNL1, KNTC1, KPNA5, KRAS, KREMEN1, KSR1, KSR2, L3MBTL1, LAMC1, LATS1, LATS2, LCK, LDHB, LGSN, LHFPL6, LIMK1, LIN28A, LLGL1, LMNB1, LMTK1, LMTK2, LMTK3, LNPEP, LNX2, LOX, LOXL2, LOXL4, LPIN2, LRIG1, LRIG3, LRP5, LRP6, LRR1, LRRK1, LRRK2, LTBP1, LTK, LYN, MADD, MAGEA1, MAGEB10, MAGEC2, MAGEC3, MAGEE1, MAGEH1, MAK, MAML2, MAOA, MAP2K4, MAP2K7, MAP3K1, MAP3K10, MAP3K12, MAP3K13, MAP3K14, MAP3K15, MAP3K19, MAP3K2, MAP3K20, MAP3K3, MAP3K4, MAP3K6, MAP3K9, MAP4K1, MAP4K3, MAP4K4, MAP4K5, MAP7D3, MAPK11, MAPK13, MAPK14, MAPK7, MAPK8, MAPK9, MAPKAP1, MAPKAPK3, MARCHF5, MARK1, MARK2, MARK4, MAST1, MAST2, MAST3, MAST4, MASTL, MATK, MBD4, MCF2, MCM2, MCM3, MCM3AP, MCM4, MCM8, MDC1, MDH1, MDM4, MECOM, MED12, MEF2C, MEFV, MELK, MEN1, MERTK, MET, METTL16, METTL4, MFAP1, MGA, MINK1, MINPP1, MLH1, MLH3, MLKL, MLLT1, MLLT6, MMADHC, MMP1, MMP10, MMP16, MMP2, MMP20, MMP3, MMP8, MOB3A, MOB3B, MOS, MOSPD2, MPG, MPL, MRAS, MRE11, MSH2, MSH4, MSH5, MSH6, MST1R, MTBP, MTM1, MTOR, MUSK, MYBL2, MYCBP2, MYCBPAP, MYCN, MYH11, MYH9, MYLK, MYLK2, MYO1A, MYO3A, MYO3B, MYOC, N4BP2, NAP1L2, NAP1L3, NARF, NAV3, NBR1, NCBP2L, NCK2, NCOA1, NCOA2, NCOA3, NCOA5, NCOA6, NCOA7, NCOR1, NCOR2, NEDD4, NEK1, NEK11, NEK4, NEK6, NEK7, NEK8, NEK9, NELFCD, NEXMIF, NF1, NF2, NFKB1, NFKBIA, NFYC, NGEF, NGF, NIN, NINJ1, NIPBL, NLGN1, NLGN4X, NLK, NODAL, NOTCH1, NOTCH2, NOTCH4, NOVA1, NPM1, NPR1, NR0B1, NR1D1, NR1D2, NR1H3, NR1H4, NR2F1, NR2F2, NR5A2, NRAS, NRBP2, NRK, NRXN2, NSD1, NSD2, NTHL1, NTRK1, NTRK2, NTRK3, NUDCD1, NUMA1, NUMB, NUP133, NUP153, NUP160, NUP188, NUP205, NUP210, NUP214, NUP42, NUP54, NUP88, NUP93, NUP98, NXF1, NXF3, NYX, OBSCN, OC90, OCRL, ORC6, OSBPL3, OXSR1, P2RX7, P2RY10, P4HTM, PABPC5, PADI2, PAFAH1B2, PAK1, PAK3, PAK5, PAK6, PARP1, PASK, PAX1, PAX7, PAXIP1, PC, PCDH19, PCDH7, PCGF2, PCGF5, PCGF6, PCNA, PDCD11, PDCD4, PDCD5, PDCD6IP, PDE4D, PDGFRA, PDGFRB, PDHX, PDK2, PDK3, PDPK1, PDZRN4, PER1, PFKM, PFKP, PGM1, PGR, PHEX, PHF10, PHF14, PHF3, PHKG1, PHOX2B, PICALM, PIGC, PIGM, PIGN, PIGO, PIGS, PIK3C2B, PIK3C3, PIK3CA, PIK3CB, PIK3CG, PIK3R4, PIKFYVE, PIM1, PIM2, PINK1, PINX1, PIP5KL1, PITPNB, PITPNC1, PITPNM1, PKLR, PKN1, PKN2, PLAGL2, PLAT, PLCB1, PLCB2, PLCB4, PLCD1, PLCD3, PLCE1, PLCG1, PLCG2, PLCH2, PLCL2, PLCXD3, PLCZ1, PLEKHA1, PLEKHA3, PLEKHA4, PLEKHA5, PLEKHA7, PLEKHB1, PLEKHG2, PLK1, PLK2, PLS3, PLXNB1, PLXNB3, PML, PMS1, PNKP, PNMA5, POFUT1, POLE, POLG, POLH, POLI, POLK, POLN, POLQ, POU1F1, POU2AF1, POU2F2, POU5F1, PPARG, PPARGC1A, PPEF2, PPFIA1, PPFIA2, PPFIA3, PPFIA4, PPFIBP1, PPFIBP2, PPM1B, PPM1E, PPM1F, PPP1CB, PPP1R10, PPP1R12A, PPP1R15A, PPP1R16B, PPP1R2, PPP1R3A, PPP1R9A, PPP2R5C, PPP3CA, PPP3CB, PPP3R2, PPP4C, PPP4R2, PPP5C, PPP6C, PPRC1, PRDM16, PREX1, PREX2, PRKAA2, PRKACB, PRKAG1, PRKAG2, PRKAR1A, PRKCA, PRKCB, PRKCG, PRKCH, PRKCI, PRKCQ, PRKCZ, PRKD1, PRKD2, PRKD3, PRKDC, PRKG1, PRKG2, PROM1, PROX1, PRP4K, PRPS1, PSD, PSKH2, PSME4, PTBP1, PTCH2, PTCHD1, PTEN, PTGES, PTK2, PTK2B, PTK6, PTK7, PTPN11, PTPN12, PTPN13, PTPN14, PTPN18, PTPN22, PTPN23, PTPN9, PTPRB, PTPRC, PTPRD, PTPRF, PTPRJ, PTPRK, PTPRM, PTPRN, PTPRN2, PTPRO, PTPRR, PTPRT, PTPRU, PTPRZ1, PWWP3B, RAB28, RAB31, RAB38, RAB3IL1, RAB41, RAB5C, RAB8A, RAB8B, RABGAP1, RABGAP1L, RAC2, RACGAP1, RAD18, RAD21, RAD50, RAD51B, RAD51D, RAD54B, RAD54L, RAD9B, RAF1, RAG1, RAI2, RALA, RANBP9, RAP2B, RAPGEF1, RAPGEF2, RAPGEF4, RAPGEF6, RARA, RARG, RASA1, RASA2, RASA3, RASAL1, RASD2, RASGRF1, RASGRF2, RASGRP3, RASGRP4, RASL10B, RASL12, RB1, RBAK, RBBP5, RBBP7, RBBP8, RBL1, RBM10, RECQL, RECQL4, RECQL5, REM1, REPS2, REST, RET, REV3L, RFC1, RFC4, RGL1, RGL2, RGS11, RGS12, RGS14, RGS3, RGS6, RGS7, RGSL1, RHEBL1, RHOBTB2, RHOBTB3, RHOQ, RICTOR, RIF1, RIMS2, RIOK2, RIPK1, RIPK3, RIPK4, RNASEL, RNF10, RNF123, RNF130, RNF135, RNF139, RNF146, RNF152, RNF20, RNF41, ROCK1, ROCK2, ROR1, ROR2, RORB, RORC, ROS1, RPS6KA2, RPS6KA3, RPS6KA4, RPS6KA6, RPS6KB2, RPS6KC1, RRAS2, RRM1, RTL5, RTL9, RUNX1, RUVBL1, RYK, SACS, SAFB, SATB1, SATL1, SBK1, SBNO1, SCARA3, SCARB1, SCML1, SCRIB, SCYL1, SCYL2, SDE2, SEC63, SEMA3B, SEMA4B, SENP5, SENP6, SENP7, SEPTIN6, SERPINA1, SERPINA10, SERPINA11, SERPINA12, SERPINA2, SERPINA6, SERPINA9, SERPINB1, SERPINB10, SERPINB2, SERPINB4, SERPINB7, SERPINB8, SERPINE1, SERPINE2, SERPINI1, SERPINI2, SESN2, SETDB1, SF1, SFPQ, SGK2, SH2D3A, SHC3, SIAH2, SIN3A, SIRT3, SIRT5, SIRT6, SKIL, SLC16A2, SLC16A3, SLC30A8, SLC38A2, SLC4A10, SLITRK4, SLK, SMAD4, SMARCA1, SMARCA4, SMARCA5, SMARCAD1, SMARCAL1, SMARCB1, SMARCC1, SMARCC2, SMARCD3, SMG1, SMO, SMURF2, SMYD1, SNIP1, SNRK, SNTB1, SNX13, SNX19, SNX2, SNX25, SOCS1, SOCS4, SOS1, SOX5, SP1, SP3, SPAG9, SPATA13, SPDEF, SPEG, SPEN, SPHK1, SPI1, SPIB, SPRED3, SPRY1, SRC, SRGAP3, SRPK2, STAG2, STAG3, STARD8, STAT1, STAT2, STAT4, STK10, STK11, STK16, STK17B, STK26, STK3, STK31, STK32A, STK32B, STK33, STK36, STK38, STK38L, STK39, STKLD1, STRADB, STYK1, SUFU, SURF1, SUSD3, SUV39H2, SYK, SYNJ2, TACC2, TAF1, TAF15, TAF1L, TAF2, TAF7L, TAOK1, TAOK2, TAOK3, TBK1, TBX22, TBX4, TCEAL5, TCF12, TCF3, TEC, TEK, TENM1, TENT5D, TERF1, TERF2, TERT, TESK1, TESK2, TEX11, TEX14, TFDP1, TGFBR1, TGFBR2, THADA, THRAP3, THRB, TIAM1, TIE1, TIGAR, TIMP3, TLK1, TLK2, TNF, TNFAIP3, TNFRSF13B, TNFRSF14, TNFRSF1A, TNFRSF6B, TNFRSF8, TNFRSF9, TNFSF10, TNFSF13, TNFSF8, TNIK, TNK1, TNK2, TNKS, TNKS2, TNNI3K, TNPO1, TNPO3, TNR, TOB1, TOP1, TOP2A, TOP2B, TOP3A, TOPBP1, TOPORS, TOX, TP53, TP53AIP1, TP53BP1, TP53BP2, TPO, TPR, TRAF2, TRERF1, TRIB1, TRIB3, TRIM16, TRIM21, TRIM23, TRIM24, TRIM25, TRIM26, TRIM29, TRIM3, TRIM31, TRIM32, TRIM33, TRIM36, TRIM37, TRIM4, TRIM42, TRIM47, TRIM55, TRIM56, TRIM60, TRIM63, TRIM67, TRIM7, TRIM9, TRIO, TRIP11, TRIP4, TRPA1, TRPC5, TRPM6, TRPM7, TRPS1, TRRAP, TSC1, TSHR, TSN, TTBK1, TTBK2, TTK, TTN, TXLNG, TYK2, TYRO3, TYRP1, UAP1, UBE2H, UBE2I, UBE2O, UBE4A, UBE4B, UBOX5, UBP1, UBQLN2, ULK1, ULK2, ULK3, UMPS, UNC5B, URI1, USP16, USP2, USP24, USP26, USP28, USP29, USP31, USP35, USP37, USP38, USP4, USP42, USP43, USP44, USP47, USP53, USP54, USP6, USP8, UVRAG, VAC14, VAPB, VAV1, VAV3, VEGFD, VHL, VIM, VRK1, VWA8, WASF2, WBP4, WDFY1, WDR44, WEE1, WHR1, WIF1, WNK1, WNK2, WNK3, WNK4, WNT10B, WNT11, WNT5B, WNT6, WNT8B, WRN, WT1, WWP2, XAB2, XKRX, XPO4, XPO5, XPO6, XPO7, XRCC5, YWHAB, YY2, ZAP70, ZBTB33, ZC3H12B, ZDHHC14, ZDHHC5, ZFYVE9, ZHX2, ZNF182, ZNF189, ZNF217, ZNF350, ZNF384, ZNF423, ZNF521, ZNF608, ZNF630, ZNF675

Column: 1741-7007-8-66-S1.xls-hsCancerFinalGeneTablePhylostra-Entrez_Cancer_Genes
Genes (1047): ABCB1, ABCC4, ABCG2, ABI2, ABL1, ABL2, ABTB1, ACACA, ACTA2, ACTB, ADAMTS18, ADM, ADPRH, AFF3, AIP, AKAP12, AKAP13, AKR1B1, AKR1B10, AKT1, AKT2, AKT3, ALOX15, ALOX5, ALPL, ALYREF, AMH, AMIGO2, ANKS1B, ANP32A, ANP32B, ANP32D, ANXA1, ANXA2, APAF1, APC, APEX1, APOE, AR, ARAF, ARF1, ARHGEF5, ARL11, ATF1, ATM, ATP2C1, ATR, ATXN10, ATXN3, ATXN7, AURKB, AXIN1, AXIN2, AXL, BACH2, BAD, BAG1, BAK1, BANP, BAP1, BARD1, BAX, BBC3, BCAS1, BCL10, BCL11A, BCL2, BCL2L11, BCL3, BCL6, BCR, BDNF, BECN1, BHLHE40, BICRA, BIN1, BIRC2, BIRC5, BLCAP, BLM, BLOC1S2, BMP2, BMPR1A, BMPR1B, BNIP3, BOP1, BRAF, BRCA1, BRCA2, BRF1, BRI3BP, BTG2, BTG3, BTRC, BUB1, BUB1B, C3, C5, CA12, CA9, CAMTA1, CAPG, CARD11, CARS1, CASP1, CASP5, CASP8, CAV1, CAV2, CAVIN3, CBFA2T3, CBL, CBLB, CBLC, CCDC6, CCKBR, CCN2, CCN6, CCNA2, CCNB1, CCNC, CCND1, CCND2, CCND3, CCNE1, CCNG1, CD5, CD58, CD59, CD81, CDC14A, CDC14B, CDC25A, CDC25B, CDC42, CDC5L, CDCA4, CDH1, CDH11, CDH13, CDH19, CDH2, CDH20, CDH4, CDK4, CDK6, CDKN1A, CDKN1B, CDKN1C, CDKN2A, CDKN2C, CDT1, CDX1, CDX2, CEACAM1, CEBPA, CEBPB, CEBPD, CEP43, CFL1, CFTR, CHD1L, CHD5, CHEK1, CHEK2, CHFR, CHUK, CKAP4, CKS1B, CLCA2, CLDN2, CLDN23, CLSPN, CLU, CNOT7, COP1, COPS2, COQ8A, CPB2, CPSF3, CREBL2, CREG1, CRIPTO, CRK, CRKL, CRP, CRTC1, CSF1R, CST6, CTCF, CTDSPL, CTLA4, CTNNB1, CTNND1, CTTN, CUL2, CUL7, CXCL1, CXCL2, CXCL3, CXCL8, CXCR2, CXCR4, CYB561D2, CYBA, CYGB, CYLD, CYP11A1, CYP24A1, CYP27B1, DAB2IP, DACH1, DAPK1, DAXX, DCC, DCD, DCLRE1A, DDB1, DDB2, DDIT3, DDX11, DDX3X, DDX6, DEK, DENR, DERL1, DFFA, DHFR, DHX34, DHX9, DIO2, DIRAS1, DIRAS3, DKK1, DKK3, DLC1, DLEC1, DLX5, DMC1, DMPK, DMTF1, DNAJA3, DNAJB4, DNAJC11, DNMT1, DNMT3B, DOK1, DPP4, DPYD, DRC4, DUSP6, E2F1, E2F2, E2F3, E2F4, E2F5, E2F6, EAF2, ECT2, EDN3, EEF1A1, EEF1A2, EEF1E1, EFNA1, EFNA5, EGFR, EGLN1, EGR1, EHF, EIF2AK2, EIPR1, ELK1, ELK4, ELOA, ELOB, ELOC, EMSY, ENC1, ENTPD5, EPAS1, EPB41, EPB41L3, EPHA1, EPHA2, EPHB2, EPHB4, ERAS, ERBB2, ERBB3, ERBB4, ERCC6, EREG, ERG, ESM1, ESPL1, ESR1, ESR2, ETS1, ETS2, ETV3, ETV4, ETV6, ETV7, EWSR1, EXT1, EXT2, EXTL3, EZH2, F3, FABP3, FADD, FAIM2, FANCA, FANCB, FANCC, FANCD2, FANCE, FANCF, FANCG, FANCL, FANCM, FASLG, FASN, FAT2, FAT3, FAT4, FAU, FBXO31, FBXW7, FEN1, FES, FEV, FGF1, FGF3, FGF4, FGF5, FGF6, FGFR1OP2, FGFR2, FGR, FH, FHIT, FLCN, FLNA, FLT1, FLT3, FMR1, FOLR1, FOS, FOSB, FOSL1, FOSL2, FOXA1, FOXA2, FOXC1, FOXP1, FOXP3, FRAT1, FRK, FUNDC2, FUS, FXN, FYN, FYRD1, FZD9, G3BP2, GAB2, GABARAP, GADD45G, GADD45GIP1, GAK, GALR1, GAS1, GAS6, GBA1, GDNF, GFI1, GHITM, GHRL, GJA1, GJB2, GLI1, GLI2, GLI3, GLI4, GLIPR1, GNMT, GOLGA5, GOPC, GPC3, GPR132, GPX3, GRINA, GRP, GSDME, GSK3B, GSTP1, GTF2E1, GTPBP4, GTSE1, H2AX, HACE1, HADHA, HADHB, HAS1, HBE1, HBP1, HDAC1, HDAC3, HDAC6, HGF, HHEX, HIC1, HIF1A, HIF1AN, HLA-C, HMGA2, HMMR, HOXA1, HOXA5, HOXB13, HPGD, HRAS, HSF2, HSPB1, HTRA3, HUWE1, HYAL1, ID1, ID4, IDH1, IER3, IFNB1, IGF1, IGF1R, IGF2R, IGFBP3, IGFBP4, IGFBP5, IGFBP6, IGFBP7, IGFBPL1, IKBKE, IL17RD, IL1B, IL24, IL6, IL7, ING1, ING3, ING4, INHA, INHBA, IRAG1, IRF1, IRF3, IRF4, IRF8, ISOC2, ITGA5, ITGB1, ITPA, JADE1, JDP2, JUN, JUNB, JUND, JUP, KCNRG, KIF1B, KISS1, KIT, KL, KLF10, KLF4, KLF5, KLF6, KLHL20, KLK1, KMT2A, KNL1, KPNB1, KRAS, KRT14, LAMA5, LAMTOR5, LATS1, LATS2, LCK, LCN2, LDOC1, LETMD1, LGI1, LIMD1, LLGL1, LMO2, LMO4, LOX, LRIG3, LRP12, LRP1B, LRRC3B, LSM1, LTA4H, LTF, LYN, LZTS1, LZTS2, MAD1L1, MAD2L1, MAF, MAFA, MAFB, MAFF, MAFK, MAL, MALT1, MAML2, MAP1B, MAP2K2, MAP2K3, MAP3K4, MAP3K8, MAP4, MAP4K1, MAPK1, MAPK14, MAPK3, MAPK8, MAPK9, MAPKAPK2, MAPRE1, MAPRE3, MAPT, MAS1, MAS1L, MAX, MBD2, MBD4, MCC, MCF2, MCM3, MCPH1, MDC1, MDM2, MDM4, MECOM, MEN1, MERTK, MET, MFHAS1, MGMT, MIF, MITF, MKI67, MLH1, MLH3, MMP1, MMP11, MMP12, MMP14, MMP2, MMP7, MMP9, MN1, MOAP1, MOS, MPL, MPP3, MRAS, MRE11, MRPS11, MSH2, MSH3, MSH6, MSMB, MST1R, MTA1, MTAP, MTHFR, MTUS1, MUC20, MUC4, MUC5AC, MUS81, MUTYH, MXD1, MXI1, MYB, MYBL1, MYBL2, MYC, MYCL, MYCN, MYH11, MYO18B, NAP1L4, NBR1, NCOA4, NCOR2, NDRG1, NDRG2, NEDD4, NEFL, NET1, NF1, NF2, NFE2L1, NFKB1, NFKB2, NFKBIA, NFKBIE, NFYA, NGFR, NHERF1, NIPBL, NIT1, NIT2, NKX3-1, NME1, NMI, NOP53, NOTCH1, NOTCH4, NOX1, NOX4, NPM1, NPRL2, NR0B2, NR2F1, NR2F6, NR4A1, NR4A3, NRAS, NRP1, NTN1, NTRK1, NUCLEOLIN, NUDT2, NUP214, NUP88, NUP98, NUTF2, ONECUT1, OPCML, OSM, OTX2, OVCA2, P2RX7, P4HB, PACRG, PAEP, PAK1, PARK7, PARVG, PAWR, PAX2, PAX4, PAX6, PAX8, PAXIP1, PCBP4, PCDH10, PCGF2, PCK1, PCLAF, PCNX2, PDCD4, PDGFB, PDGFRL, PDLIM4, PEA15, PEG10, PEG3, PELP1, PERP, PF4, PFDN5, PFN1, PHB1, PHB2, PHLDA2, PIDD1, PIK3C3, PIK3CA, PIK3CG, PIM1, PIM2, PIM3, PINX1, PITX1, PKD1, PKN3, PLA2G7, PLAAT4, PLAG1, PLAGL1, PLAU, PLAUR, PLCE1, PLCG2, PLIN3, PLK1, PLXNC1, PML, PMP22, PMS2, POLB, POLG, POLK, POT1, POU1F1, POU2F3, POU6F2, PPARA, PPARD, PPARG, PPM1A, PPM1D, PPP1R1B, PPP2R1B, PPP2R2B, PPP4C, PRDM1, PRDM2, PRDM4, PRDX1, PRDX5, PRICKLE1, PRKAR1A, PRKCD, PRKCI, PRKCZ, PRKDC, PRKN, PRL, PROC, PROX1, PRX, PSMC3, PTEN, PTGES, PTGS2, PTK2, PTPN11, PTPN12, PTPRD, PTPRG, PTPRJ, PTPRK, PTPRO, PTTG1, PYHIN1, RAB8A, RACK1, RAD17, RAD50, RAD51, RAD9A, RAF1, RALA, RALB, RALGDS, RANBP10, RANBP9, RAPGEF1, RARB, RARG, RASA1, RASAL1, RASL10B, RASL11A, RASSF1, RASSF2, RASSF3, RASSF4, RASSF5, RASSF6, RB1, RB1CC1, RBAK, RBBP5, RBBP6, RBBP7, RBBP8, RBL1, RBL2, RBM14, RBM3, RBM5, RBMS1, RBP7, RECK, RECQL, REL, RELA, RELB, REST, RET, RHOA, RHOB, RHOC, RINT1, RNASEL, RND3, RNF139, RNF20, RNF40, RNF6, ROS1, RPA1, RPL10, RPL7A, RPRM, RPS29, RPS6KA6, RRAS, RRAS2, RRM1, RUNX1, RUNX3, S100A11, S100A2, S100A4, S100B, S100P, SAFB, SAFB2, SASH1, SCGB3A1, SCNN1A, SCNN1B, SCNN1G, SCRIB, SDHD, SEC14L2, SEMA3B, SENP1, SEPTIN4, SEPTIN9, SERPINB2, SERPINB5, SET, SF3B4, SFN, SFRP1, SFRP2, SFRP5, SGO1, SH3KBP1, SHH, SHPRH, SIAH1, SIRT1, SIRT2, SKI, SKIL, SLC39A1, SLC4A1, SLC4A1AP, SLC5A8, SLC67A1, SLIT2, SMAD2, SMAD3, SMAD4, SMAD5, SMARCA2, SMARCA4, SMARCB1, SMARCE1, SMO, SNRPE, SOCS1, SOCS3, SOD1, SOD2, SOS1, SOX4, SOX7, SP1, SPAG9, SPATA4, SPI1, SPINT2, SPN, SPP1, SPRY2, SPTAN1, SRC, SREBF1, SRPX, SSBP2, SSPN, ST13, ST7, ST7L, ST8SIA1, STAG3, STAT3, STAT5A, STIM1, STK11, STK3, STK4, STMN1, SUFU, SYK, SYNPO2, SYT13, SYVN1, TACSTD2, TADA3, TAF1B, TARBP2, TCEAL7, TCF3, TCF7L2, TCL1A, TERT, TES, TFAP2A, TFG, TGFB1, TGFBI, TGFBR2, THPO, THRA, THRB, THSD1, THY1, TIGAR, TIMM17A, TIMP3, TLR2, TMBIM4, TMEFF1, TMEFF2, TNF, TNFAIP3, TNFRSF10A, TNFRSF10B, TNFSF10, TNK2, TNNT1, TOB1, TOM1, TOM1L1, TOM1L2, TOP3A, TOP3B, TOPORS, TP53, TP53BP1, TP53BP2, TP53I3, TP73, TPD52, TPH2, TPM1, TPM3, TPR, TRARG1, TRIB2, TRIM3, TRIM32, TRIM33, TRIM35, TRIM36, TRIM59, TRIM8, TRRAP, TSC1, TSC2, TSKS, TSSC4, TUSC1, TUSC2, TUSC3, TWIST1, TYMS, UBD, UBE2D1, UBE2D2, UBE2D3, UBE2I, UBE2V1, UBE3A, UBE4B, UBTF, UCHL1, UNC5A, UNC5B, UNC5C, UPP1, USH1C, USP4, USP6, USP7, VAC14, VAV1, VAV2, VAV3, VBP1, VEGFC, VHL, VHLL, WASL, WFDC1, WIF1, WNT1, WNT10B, WNT2, WNT3, WNT5A, WNT7A, WRN, WT1, WTAP, WWOX, XDH, XPO5, XRCC1, XRCC2, XRCC3, XRCC5, YAP1, YEATS4, YES1, YWHAB, YWHAE, YWHAG, YWHAH, YWHAQ, YWHAZ, YY1, ZBTB16, ZBTB33, ZBTB48, ZDHHC2, ZIC1, ZIK1, ZMYND10, ZNF185, ZNF224, ZNF875, ZYX

Column: 1741-7007-8-66-S1.xls-hsCancerFinalGeneTablePhylostra-Network_Of_Cancer_Genes
Genes (636): ABCA1, ABCA3, ABCA7, ABCB11, ABI1, ABL1, ABL2, ABLIM2, ACADM, ACSL5, ACSL6, ADAM12, ADAM19, ADAM29, ADAMTS18, ADAMTS20, ADAMTSL3, ADARB2, ADGRB3, ADGRD1, ADGRG4, AFDN, AFF3, AKAP12, AKAP6, AKAP9, AKT1, AKT2, ALK, AMFR, APC, APC2, ARFGEF2, ARHGAP25, ARHGAP26, ARHGEF10, ARHGEF12, ARID1A, ARNT, ARNT2, ASL, ASPSCR1, ATF1, ATIC, ATM, ATN1, ATP10A, ATP11A, ATP13A1, ATP13A5, ATP8B1, BCL10, BCL11A, BCL11B, BCL2, BCL3, BCL6, BCL7A, BCL9, BCR, BGN, BICRA, BIRC3, BLM, BMPR1A, BRAF, BRCA1, BRCA2, BRD4, BRIP1, BTG1, BUB1B, CACNA1F, CACNA1H, CACNA2D1, CACNA2D3, CARD11, CARS1, CBFA2T3, CBFB, CBL, CCDC6, CCNB1IP1, CCND1, CCND2, CCND3, CD109, CDH1, CDH10, CDH11, CDH20, CDK4, CDK6, CDKN2A, CDX2, CEBPA, CEP43, CHD5, CHEK2, CHIC2, CHL1, CHN1, CIC, CIITA, CLCN3, CLSTN2, CLTC, CLTCL1, CNNM4, CNTN3, CNTN4, CNTN5, CNTN6, CNTRL, COL11A1, COL19A1, COL1A1, COL3A1, COL5A1, COL7A1, COX6C, CPAMD8, CREB1, CREB3L2, CREBBP, CRTC1, CSMD3, CSPP1, CST1, CTIF, CTNNA2, CTNNB1, CYFIP1, CYLD, CYP1A1, DACH2, DBN1, DCSTAMP, DDB2, DDIT3, DDX10, DDX6, DEK, DLC1, DLEC1, DLG3, DOCK2, DPAGT1, DPP10, DPP6, DPYD, DSCAML1, DSG4, DTNB, EDRF1, EGFR, EIF4A2, ELF4, ELL, ELN, EML4, EP300, EPG5, EPHA3, EPHA5, EPHB6, EPS15, ERBB2, ERBB4, ERCC2, ERCC3, ERCC4, ERCC5, ERCC6, ERG, ETV1, ETV4, ETV5, ETV6, EVPL, EWSR1, EXT1, EXT2, EYA4, F8, FANCA, FANCC, FANCD2, FANCE, FANCF, FANCG, FAS, FBN2, FBXW7, FEV, FGFR1, FGFR2, FGFR4, FH, FIP1L1, FLCN, FLI1, FLNA, FLNB, FLNC, FLT3, FMN2, FMNL3, FN1, FNBP1, FOXP1, FREM1, FRMPD4, FSTL3, FUS, GAB1, GALNS, GALNT13, GALNT5, GAS7, GATA1, GATA2, GGA1, GLI1, GLI3, GML, GMPS, GNAQ, GNAS, GOLGA5, GOPC, GPC3, GPHN, GPR158, GRIA3, GRID1, GRIN2D, GRM1, GRM3, GSE1, GSN, GUCY1A2, H1-5, H4C9, HAPLN1, HDAC4, HDLBP, HIP1, HLF, HMGA2, HOXA11, HOXA13, HOXA3, HOXA9, HOXC11, HOXC13, HOXD11, HOXD13, HRAS, ICAM5, IDH1, IGFBP3, IGSF22, IL2, IL21R, IL2RG, IL6ST, IMP4, INHBA, INHBE, IRF4, IRS4, IRX6, ITGAE, ITK, JAK2, JAZF1, JKAMP, KAT6A, KAT6B, KATNIP, KBTBD11, KCNQ5, KDM5B, KDR, KEAP1, KIF14, KIT, KLF6, KLHDC4, KMT2A, KMT2C, KNL1, KPNA5, KRAS, KTN1, LAMA1, LASP1, LCK, LCN9, LCP1, LGR6, LHFPL6, LIFR, LMO1, LMO2, LMO7, LMX1A, LPP, LRBA, LRFN5, LRP1B, LRP2, LRRC7, LRRFIP1, LRRN3, LRRTM4, LTK, LYL1, MAF, MAFB, MAGEE1, MALT1, MAML2, MAP1B, MAP2, MAP2K4, MAP2K7, MAPK8IP2, MAPKBP1, MCM3AP, MDM2, MECOM, MEN1, MEP1A, MET, MINAR1, MITF, MKRN3, MLF1, MLH1, MLLT1, MLLT10, MLLT3, MLLT6, MMP2, MN1, MPL, MRE11, MRTFA, MSH2, MSH6, MSI2, MSN, MTCP1, MTUS2, MUC1, MUTYH, MYC, MYCL, MYCN, MYH1, MYH11, MYH2, MYH9, MYO18B, MYO1B, MYO1G, MYO5C, NACA, NAV3, NCKIPSD, NCOA1, NCOA2, NCOA4, NCOA6, NEXMIF, NF1, NF2, NFKB2, NGEF, NIN, NONO, NOS3, NOTCH1, NPAP1, NPM1, NR4A3, NRAS, NRG2, NSD1, NSD2, NSD3, NTNG1, NTRK1, NTRK3, NUMA1, NUP133, NUP210, NUP214, NUP98, OLIG2, OMD, OR10R2, OR2L13, OR51E1, OTOF, OVCH1, P2RX7, PAFAH1B2, PAK3, PAX3, PAX5, PAX7, PAX8, PBX1, PCDH11X, PCDH15, PCDH17, PCDH18, PCDHA9, PCDHB15, PCM1, PCSK6, PCSK7, PDCD11, PDE4DIP, PDGFB, PDGFRA, PDGFRB, PDZRN3, PER1, PHIP, PHOX2B, PICALM, PIK3CA, PIK3R1, PIM1, PKHD1, PKNOX1, PLAG1, PLB1, PLCG2, PLD2, PLEKHA8, PML, PMS1, PMS2, POU2AF1, POU5F1, PPARG, PPM1E, PPP1R3A, PRCC, PRDM16, PRDM9, PRKAR1A, PRKCG, PRKD1, PRP4K, PRPS1, PRRC2A, PRRX1, PSIP1, PTEN, PTPN11, PTPRD, PTPRS, PTPRU, PXDN, RABEP1, RAD51B, RANBP17, RAP1GDS1, RAPH1, RARA, RASAL2, RASGRF2, RASSF6, RB1, RBM15, RBM27, RECQL4, REL, RET, RFX2, RGL1, RHOH, RIMS2, RNF213, ROBO1, ROS1, RP1L1, RPGRIP1, RPL22, RPN1, RUNX1, RUNX1T1, SBDS, SCN3B, SCN5A, SCN9A, SDHB, SDHC, SDHD, SEMA3D, SEMA5B, SEPHS2, SEPTIN5, SEPTIN6, SEPTIN9, SERPINA12, SET, SF3B1, SFPQ, SH3GL1, SH3TC1, SHANK1, SIX4, SKP2, SLC1A6, SLC22A15, SLC29A1, SLC38A3, SLC6A15, SLC6A3, SLC8A3, SLC9C1, SLITRK5, SMAD2, SMAD3, SMAD4, SMARCA4, SMARCB1, SMO, SMTN, SOCS1, SORL1, SP110, SPTAN1, SRSF3, SRSF6, SS18, SS18L1, SSX1, SSX2, SSX4, ST6GAL2, STAB1, STARD8, STK11, SUFU, SULF2, SUZ12, SYK, TACC2, TAF1, TAF15, TAF2, TAL1, TAL2, TBC1D32, TBX18, TBX22, TCEA1, TCERG1L, TCF12, TCF3, TCF7L2, TCL1A, TDRD6, TECTA, TFE3, TFEB, TFG, TFPT, TFRC, TG, TGFBR2, TGM3, THBS3, THRAP3, TIAM1, TIMELESS, TLN1, TLR9, TLX1, TLX3, TMEM123, TMPRSS2, TMPRSS6, TNFRSF17, TNN, TNR, TOP1, TP53, TPM3, TPM4, TPO, TPR, TRIM33, TRIOBP, TRIP11, TRPV5, TSC1, TSC2, TSHR, TSPEAR, TTL, UHRF2, UNC13C, UNC79, UQCRC2, USP6, VEPH1, VHL, VRTN, WAS, WRN, WT1, XDH, XPA, XPC, ZAN, ZBTB16, ZFP64, ZFYVE26, ZMYND10, ZNF331, ZNF384, ZNF442, ZNF497, ZNF521, ZNF569, ZNF638, ZNF646

Column: 1741-7007-8-66-S1.xls-hsCancerFinalGeneTablePhylostra-Entrez_Caretakers
Genes (224): ABCB1, ABCG2, ABL1, ADM, AKT1, ALOX5, AMIGO2, APC, APEX1, APOE, AR, ATM, ATP2C1, ATR, ATXN10, ATXN3, ATXN7, AURKB, AXIN2, BAX, BCL10, BCL2, BCR, BDNF, BIRC2, BLM, BOP1, BRAF, BRCA1, BRCA2, BUB1, BUB1B, CASP1, CASP5, CCKBR, CCNB1, CCND1, CCNE1, CD5, CDC25A, CDC25B, CDH2, CDK4, CDKN1A, CDKN1B, CDKN2A, CDT1, CDX2, CFTR, CHEK1, CHEK2, CHFR, CHUK, CPB2, CRP, CTCF, CTLA4, CTNNB1, CYP11A1, DCLRE1A, DDB1, DDX11, DERL1, DFFA, DHFR, DIO2, DMC1, DMPK, DNMT1, DNMT3B, DPYD, E2F1, EGFR, EPHB2, ERBB2, ESM1, ESR1, FANCA, FANCB, FANCC, FANCD2, FANCE, FANCF, FANCG, FANCL, FANCM, FASLG, FBXW7, FEN1, FHIT, FLCN, FLT3, FMR1, FOLR1, FOSL1, FXN, GBA1, GHRL, H2AX, HADHA, HADHB, HAS1, HBE1, HDAC6, HLA-C, HMMR, HRAS, ID1, IGF1, IGF2R, IGFBP3, IL6, IL7, JUP, KRAS, LAMTOR5, LTA4H, MAD2L1, MALT1, MAP4, MAPK14, MAPKAPK2, MAPRE1, MAPT, MBD4, MDM2, MEN1, MET, MGMT, MIF, MKI67, MLH1, MLH3, MMP1, MMP11, MMP14, MMP9, MRE11, MSH2, MSH3, MSH6, MTA1, MTHFR, MUC5AC, MUS81, MUTYH, MYBL2, MYC, MYH11, NCOR2, NEFL, NIPBL, NME1, NPM1, NUCLEOLIN, P2RX7, PARK7, PAXIP1, PCK1, PCNX2, PLA2G7, PMP22, PMS2, POLB, POLG, POLK, POT1, PRDM2, PRDX1, PRDX5, PRKCZ, PRKDC, PTEN, PTGS2, PTTG1, RAD17, RAD50, RAD51, RAD9A, RB1, RBP7, RECQL, REST, RNF20, RPA1, RPRM, RUNX3, SCNN1A, SCNN1B, SCNN1G, SGO1, SMARCB1, SOD1, SPTAN1, ST8SIA1, STAG3, STMN1, TAF1B, TCF7L2, TERT, TGFB1, TGFBR2, TIMM17A, TNF, TNNT1, TOP3A, TOP3B, TP53, TP53BP1, TPH2, TRIM36, TWIST1, TYMS, UBD, USH1C, USP7, VAC14, WRN, XRCC1, XRCC2, XRCC3, XRCC5, YWHAG, YY1
